Paper: PMC11359043
Source: Rummagene, which extracts columns of genes from supplementary tables. Genes are given as human symbols even where the study used another organism, and not in the table's order.

Column: vaccines-12-00921.nxml-Table_1-Group
Genes (5): GPANK1 PRB3 BAG6 C6orf47 CLIC1
